Gene lists read by software from the paper's tables and supplementary files (Rummagene). Names were converted to human gene symbols, whatever the organism studied; row order is not kept.

Genes (6): DMC1 HFM1 MND1 MSH4 MSH5 PSMC3IP
Column: ncomms2931.pdf-4-Table_4; ncomms2931.nxml--Gene
Caption: Our search turned up evidence for eight of the targeted proteins (**Table 4**)  Identification of the meiotic toolkit genes in P. purpureumSPO11-3SPO11-2DMC1HOP1HOP2MSH4MSH5MND1MER3

Paper: PMC3709513
